Paper: PMC9605795
Gene lists read by software from the paper's tables and supplementary files (Rummagene). Names were converted to human gene symbols, whatever the organism studied; row order is not kept.

Column: hs9-6-e792-s001.docx-0-Gene_name
Genes (684): PCGF1 NOC2L DDX3X LMNB1 RCOR2 MBD1 SMARCB1 DDX51 ACTL6A KIF22 CUX1 TDRD12 RPH3A ATAD2B DNAJC2 BRD4 PRDM15 SBNO1 RCBTB1 NAP1L2 WDR5 PARP12 BRD7 TADA2A EPC2 EIF4A1 METTL27 PHF21A EED AKAP1 KMT2E HIF1AN TERB1 SOX15 USP35 PHF20 ARID1A PKN1 SETD1B UBE2C MECOM YWHAQ PARP15 BRWD1 MYSM1 FKBP1A TRIM28 POGZ ZC3HAV1 RAG1 EZH2 SMARCD2 NTMT1 USP46 ATXN7 RCOR3 PRDM10 MCRS1 DDB1 INO80C ELP1 WIZ MCM7 SCML2 CDK5 ASXL1 NUFIP1 SUPV3L1 INO80D UBA7 USP12 NEDD4L WNT5A KDM3B ASH2L HCFC1 PHF5A BCL6 ZNF541 NEK9 FTSJ3 MEN1 ASAP1 DDX10 PRKAA2 KLHDC3 PRMT1 HMGA1 NSUN3 TP53BP1 BRWD3 POLR1B RFX4 ZNF740 KDM4E ASCC3 TAF12 SETDB1 STAT5B G2E3 TMT1A EEF1AKMT2 MSH6 SMARCA1 PAGR1 TET3 UBR5 CAMK4 POLE3 SFMBT1 KAT2A SMARCA2 TLK1 HMGN2 DHX58 NONO PHF6 KEAP1 TRERF1 WDR82 JADE1 SOX10 ZGPAT UHRF2 UBE2N PRMT6 ZHX1 ATAT1 ZCWPW2 NNMT SIRT5 HNRNPA1 USP13 BRD3 NSUN4 FBXL19 KMT5A SFMBT2 ZMYM2 MTA3 RNF20 HDAC2 SGF29 MYPOP MACROD2 MAP3K12 PSD3 HR GPS2 RING1 TFPT PARP11 NAP1L3 DHX29 PARP8 KDM4A CHD7 CDC34 RECQL4 SETMAR ATR PAXIP1 GTF2B SATB1 UBE2B TET2 BPTF SMN1 DPF1 SUPT7L APOBEC4 HELLS EYA2 YY1 DDX6 NAP1L1 ESCO2 MORC3 SIRT2 SMARCA5 CDY2A BAZ2A TRIM5 DPF2 TRIM37 GTF3C4 MIER2 USP3 PHF21B TAF6L FKBP2 TADA3 ASMT HELQ MTA2 KMT2C ERCC5 GATAD2A YEATS4 KDM2B EMG1 DOT1L PRKCB TNKS DHX38 CDYL BOP1 HDAC3 ORC1 CHD8 DDX41 UBR4 ADAR PARP9 RBBP7 CBX5 UBE2I CBX1 RBBP4 FXR1 MBTD1 YBX2 UCHL5 ZBTB12 JMJD1C L3MBTL2 GADD45B RBBP5 ATAD2 PPP4C BMI1 CDA LRWD1 INTS12 HASPIN MPHOSPH8 PARP10 UIMC1 DTX3L DHX57 NSUN5 SMARCA4 KDM3A PSIP1 KAT6B PHF8 BAHD1 SMARCAL1 CDY1 AICDA EIF4A2 UBR2 NFRKB NR2C1 SUV39H1 CSTL1 PIAS1 BABAM2 PADI6 JMJD7-PLA2G4B BAZ1A DDX11 HLTF KAT2B JADE3 CBX2 ASF1A RUNX1 KDM1B SMARCD3 DDX19B NSUN2 ART1 DDX27 FBXO10 SP140 LMNA CHRAC1 DPY30 GTF3C5 FBXW9 DDX21 RPS6KA4 AURKB RERE KAT6A TMPO NSUN6 ZRANB3 UBE3A BTAF1 MYBL1 PHRF1 ZMYM3 SETD4 EHMT1 USP17L5 CBX3 LNX1 TBL1X TNRC18 ADPRH ADA SRC PRKDC VRK2 SMARCC1 SMARCAD1 ARID1B SP100 NDUFAF5 UBE2E3 TAF9 HDAC8 DCTD DDX1 TAF5L KAT8 ELP4 MYB PHC1 APBB1 BRD8 LCOR CHD9 CECR2 HJURP DHX36 EHMT2 TDRD1 NBN BLM SMYD5 BRD1 NCOA3 RIGI NTMT2 BABAM1 ASF1B HMGN1 PRDM2 DDX54 SMARCE1 ORC2 RPA3 CTSV FUS CDY1B CHD6 KDM5D CARM1 PARP6 OGT HIRA SKIC8 PRDM1 HDAC4 DNAJC1 ALKBH3 PCGF6 VPS72 MCM4 RUVBL2 TRIM13 KDM4D MSL2 ATF2 SF3B1 CBX8 MDC1 PADI2 FEN1 PRDM5 USF2 PARP1 MIS18A CBL ZZZ3 KMT2A ARID2 DAXX SETD7 METTL13 MCM5 SIRT4 PCGF5 MTREX KMT5C DDX56 ABRAXAS2 ACTL6B RC3H1 PHF23 HMGN5 FBXO17 UTP3 DHX9 CREBBP ERCC6 PRDM4 SMYD2 RNF17 HDAC7 CDCA7L TBL1XR1 HNRNPA2B1 WDR77 PHF19 DDX19A RBL1 SVEP1 PRDM12 HMGN3 DDX24 HDGFL1 ENY2 BUB3 BCORL1 ING5 BAZ1B ZHX2 PAX5 STK31 SIN3B KDM4B UBE2E1 TDG DDX43 RNF2 RAI1 PRDM13 RAD54L2 SLK RIOX2 GADD45A JADE2 DNMT1 ATOH1 RFXANK TRDMT1 JAK2 DMAP1 ELP2 SUPT16H HOMEZ PPARGC1A COP1 MLLT6 RPA1 CHD3 USP22 UBR7 SNRNP200 PBX1 SKIC2 DDX42 SSRP1 ING4 KDM1A SP110 JMJD6 CDC6 PRDM6 NCOR2 TSPYL2 ESCO1 DMTF1 SAP30L LMNB2 HDGF EP400 ASH1L RNF8 PPIB GDAP2 NCOA1 MSL3 PRMT9 PRDM16 CDY2B SIN3A DHX15 METTL2A CXXC1 ZMYND11 MED1 NAA10 PRDM8 L3MBTL1 RPS19BP1 AFF1 TADA2B NCOA6 RAG2 ERCC2 HOXC11 DHX8 BRCA1 CSKMT NSUN7 SETD2 L3MBTL4 RNF168 FLYWCH1 L3MBTL3 CHD2 BRD9 CDK2AP1 DQX1 CDK3 FBXO11 KMT5B MTF2 SUB1 CHAF1A TDRKH GLYR1 ABRAXAS1 APOBEC2 DDX46 YTHDC2 MBD3 TLE4 MCM3 MIER1 SND1 MBD2 ZBTB33 ERCC6L2 MBD6 IGHMBP2 DDX28 SNAPC4 C14orf93 PHC2 UBE2A SETDB2 CDYL2 TAF3 ATXN7L3 PBRM1 ZNF451 NAT10 NR0B2 DHX33 DDX4 KAT5 FIZ1 HDAC10 KDM6A DHX16 DNMT3L MORC4 KDM5B ING1 CBX7 FUBP3 TRIM24 HMGA2 METTL6 DDX39B HDAC5 TLE1 PHF13 DDX52 BRPF1 KDM7A EYA1 PRMT2 MBD5 POLR2B DDX60 CALCOCO1 AKAP8 BRCA2 CHD5 HDAC9 NSD1 PHIP CHD4 ZBTB40 NCOR1 PRMT7 USP51 DDX20 TET1 CAMKMT TDRD9 PRMT8 DHX40 GLI3 DNMT3B OARD1 MTERF1 DDX3Y TRIM66 ZBED5 DDX17 TCF20 ZNF787 PRDM9 PARP3 DDX5 DDX47 ZSCAN21 SMARCC2 PRDM11 SIK1 KDM6B HUWE1 PARG RPS6KA3 KDM2A GTF2F1 SIRT3 KDM8 SIAH2 SAP25 UBR3 INO80E HDAC6 SETD5 GTF2H1 COMMD3-BMI1 MORF4L1 ZBTB9 ZNF519 PHC3 METTL2B SIRT6 PRMT5 ERG NSD3 CBX4 GATAD2B RPS6KA5 FKBP5 MORC1 HMG20B PCGF2 CSNK2B RNF40 BDP1 BRD10 MIDEAS PAX9 UTY SP140L SAP130 TAF1 ECE2 GON4L NSD2 ETFBKMT BRIP1 MAEL UHRF1 RIOX1 MIS18BP1 SETD3 BRCC3 RECQL JARID2 EIF4A3 TDRD3 PARP2 PHF12 RUVBL1 USP16 PARP16 HPRT1 BAHCC1 MACROD1 PHF20L1 HNRNPA0 JMJD4 TCP1 ACTR5 NAA15 ASXL2 WRN MGMT METTL8 ING2

Column: hs9-6-e792-s001.docx-2-Gene
Genes (10): IDH1 ASXL1 TET2 KRAS IDH2 TP53 DNMT3A NRAS RUNX1 SRSF2

Column: hs9-6-e792-s001.docx-2-Gene_1
Genes (11): NRAS DNMT3A SF3B1 KRAS SRSF2 TET2 RUNX1 IDH1 EZH2 TP53 IDH2

Column: hs9-6-e792-s001.docx-2-Gene_2
Genes (8): NRAS SRSF2 TET2 EZH2 RUNX1 IDH2 TP53 SF3B1

Column: hs9-6-e792-s001.docx-3-Customer_Identifier; hs9-6-e792-s001.docx-3-HUGO_Gene; hs9-6-e792-s001.docx-4-Probe_Name; hs9-6-e792-s001.docx-5-Probe_Name
Genes (50): DNMT3A RRP1 RING1 POLR1A MALSU1 MRPL4 RRP9 FBXO11 POLE3 NAA10 SLC29A1 PWWP2B ASXL1 RRM2 UCK2 BCL2L10 DNMT1 RRM1 BAZ1B CHRAC1 POLR1C TUBB EP300 MACROH2A1 NAA15 CREBBP TP53 UCK1 MACROH2A2 POLR3H SMARCA5 FLYWCH1 IDH2 MRPL52 HELLS POLR1E RIOX2 GUSB NSUN3 POLR1B GAPDH SLC28A3 POLR3D MRPS26 BAZ1A TET2 MRTO4 CDA IDH1 ERCC2

Column: hs9-6-e792.nxml--Gene
Caption: and the samples split between low (below median) and high (above median) expression. The **2**  Analysis of Patient Survival Based on Gene ExpressionASXL1BAZ1ABAZ1BBCL2L10CDACHRAC1CREBBPDNMT1DNMT3AERCC2FBXO11FLYWCH1HELLSIDH1IDH2MACROH2A1MACROH2A2MALSU1MRPL4MRPL52MRPS26MRTO4NAA10NAA15NSUN3POLE3POLR1APOLR1BPOLR1CPOLR1EPOLR3DPOLR3HPWWP2BRING1RIOX2RRM1RRM2RRP1RRP9SLC28A3SLC29A1SMARCA5TET2TP53UCK1UCK2EP300
Genes (12): SF3B1 TET2 ASXL1 TP53 DNMT3A SRSF2 IDH2 IDH1 NRAS RUNX1 EZH2 KRAS

Column: hs9-6-e792.nxml--Probe_Name
Genes (47): RING1 FBXO11 CHRAC1 SMARCA5 MRTO4 BCL2L10 UCK1 ASXL1 IDH2 POLR1E POLR1A TP53 SLC28A3 MRPL52 BAZ1A PWWP2B NAA10 SLC29A1 CREBBP RRM2 ERCC2 RRP9 HELLS MALSU1 MACROH2A1 DNMT3A EP300 RIOX2 MACROH2A2 CDA MRPS26 IDH1 POLR3D MRPL4 RRM1 POLR1C NSUN3 NAA15 POLR1B POLR3H FLYWCH1 BAZ1B DNMT1 TET2 UCK2 POLE3 RRP1
